Source: Rummagene, which extracts columns of genes from supplementary tables. Genes are given as human symbols even where the study used another organism, and not in the table's order.

Genes (10): CA2, SUN1, SPAG4, SUN5, SUN2, CA1, FAM120B, SUN3, PAGR1, CKAP2
Column: molecules-26-01370.nxml--Sample
Caption: The total elemental concentrations of the labelled and suspect NEPs are reported in **Table 2**  The total elemental concentration of the ENMs found in NEPsSUN1TiSUN2SUN3SUN4SUN5LB1CA1CA2CM1SAN1SAN2PA1PA2PA3PA4PA5SK1

Paper: PMC7961725
